Paper: PMC12685885 (part 11 of 13)
Source: Rummagene, which extracts columns of genes from supplementary tables. Genes are given as human symbols even where the study used another organism, and not in the table's order.

Column: Table1.xlsx-Table_S9-Jenkins_PanCancer_FRC-like
Genes (384): AASS, ABCC3, ABI3BP, ACOT7, ADGRA2, ADGRL2, ADRA2A, AHNAK, AHR, AKAP11, ALDH16A1, ALDH3A2, ALDH7A1, ANGPTL1, ANK2, ANKHD1, ANKRD29, APOBEC3C, APOE, APOL6, ARB2A, ARHGAP29, ARHGEF10, ARHGEF12, ASH1L, ATN1, ATP2B4, ATXN7L3B, BACC1, BACE2, BCL2, BIRC3, BLOC1S1, BMP2K, BOD1L1, BRD10, BRD7, C1RL, C2, C3, C7, CACNA2D1, CAPN7, CBX5, CBX6, CCDC28B, CCDC50, CCDC71L, CCL19, CCL21, CCND2, CCNG2, CD302, CD74, CD81, CDC42EP4, CDC42EP5, CDK2AP1, CDKN1B, CDKN1C, CDV3, CENPC, CEP126, CEP290, CFB, CHD3, CHD6, CHPT1, CLIP3, CLK4, CLSTN3, CLU, CNTN1, CNTN4, COL14A1, COL4A4, COLEC12, CP, CPE, CREBRF, CREBZF, CRIP1, CRYBG3, CSF1, CSRP2, CTCF, CTDSPL2, CTSH, CTSS, CTSZ, CWF19L2, CXCL12, CXCL14, CYP7B1, DAAM1, DDX39B, DHRS4L2, DHX40, DIAPH2, DIO2, DIXDC1, DNAJC10, DNAJC21, DPT, DST, DYNLL2, ECI1, EEF1G, EFNA5, EHBP1, EIF4B, EP300, EPAS1, EPB41L2, EPHB6, EPN2, ETV6, EVA1B, F10, FADS1, FAM107B, FAM13A, FBXW11, FGF2, FGF7, FILIP1L, FLNB, FLRT2, FMO2, FMO3, FOXC1, FRZB, FXYD6, FZD7, GAB1, GATAD1, GATAD2B, GBP4, GFRA1, GLI3, GNAL, GNAS, GPR137, GPS2, H6PD, HAND2, HAPLN3, HELLS, HES1, HIVEP1, HLA-DPA1, HLA-DPB1, HLA-DRA, HLA-DRB1, HLA-F, HNRNPUL2, HPGD, HS3ST3A1, HSPA2, IARS2, ID4, IER5, IER5L, IFI27L2, IFI30, IFNAR1, IGSF10, IL11RA, IL15, IL27RA, IL33, IL34, IL6ST, INTS6, IRF1, IRF8, IRF9, ITGA1, ITGA8, ITIH5, ITPR1, JAK2, JDP2, JUND, KANSL1, KAT6B, KCTD12, KIF13A, KITLG, KLHL5, KMT2A, LAP3, LIFR, LPAR1, LRIG1, LRP6, LSAMP, LZIC, MAP2K2, MAP9, MAPK10, MARCKS, MAST4, MBD2, MBNL1, MBNL2, MED13L, MEOX2, MICALL2, MID1, MLH3, MXI1, MYCBP2, N4BP1, NCOA1, NCOA7, NDRG2, NFE2L1, NFE2L3, NFIA, NFIB, NFYB, NHERF2, NIN, NOTCH3, NOVA1, NPB, NPHP3, NR1D2, NR2F1, NR2F2, NSA2, NTRK3, NUB1, NUCKS1, NUFIP2, OGFRL1, OLFM1, OSBPL1A, OSBPL8, OSMR, OTULIN, PAPLN, PARP14, PCM1, PDCD7, PDE5A, PDS5B, PER3, PGF, PHACTR2, PHACTR4, PHF3, PIK3R1, PIK3R3, PKP2, PLEKHA4, PLEKHH2, PPP1R10, PPP1R12B, PRELP, PRKAR2B, PRP4K, PRPS2, PRSS12, PSIP1, PTBP3, PTGDS, PTGFR, PTPRA, PURA, PYCARD, QKI, QPRT, R3HDM2, RAB8B, RABGAP1, RAD50, RAI2, RAMP3, RASL11A, RBM27, RBP5, RCAN2, RFC1, RFTN1, RGS16, RIOX2, RNASEK, RNF145, RNF150, RNF19A, ROBO1, ROCK2, RORB, RPL17, RPL36A, RPRD2, RPS21, RRAD, RRAS, RSPO1, RYK, S100A13, S1PR3, SAP30, SAV1, SCARA3, SCUBE2, SDK1, SEMA5A, SERPINB9, SESN3, SETBP1, SETD2, SFT2D2, SHPRH, SLC9A9, SLCO2B1, SLCO3A1, SLFN5, SMAD5, SOCS1, SOCS3, SOS1, SP3, SP5, SPAG16, SPEN, SPIB, SPTBN1, STAG2, SYNE1, SYNGR1, SYNPO2, TANC1, TBC1D2B, TBC1D9, TCAF1, TGM2, THAP12, THRA, TLE1, TM7SF3, TMEM150C, TMEM35B, TMT1A, TNC, TNFRSF1B, TNFSF10, TNFSF12, TNFSF13B, TNRC6B, TNRC6C, TNS2, TNS3, TRIM38, TRIM56, TRIM8, TRIP11, TSNAX, TWIST1, UBD, UBE2M, UGCG, URI1, VCAM1, VEGFB, VPS13C, VWA1, WWP1, XPA, ZBTB4, ZBTB7A, ZC3H13, ZC3H6, ZEB2, ZFP91, ZMYM4, ZNF106, ZNF292, ZNF358, ZNF652, ZNF704

Column: Table1.xlsx-Table_S9-Jenkins_PanCancer_HAS1_CAF
Genes (138): ABL2, ADAMTS4, ALDH1A3, ANGPTL4, ANKRD28, APOC1, APOE, ARID5B, ARL4A, ARPC5L, ATP1B1, ATP1B3, BAIAP2, C11orf96, C3, CCDC71L, CCL2, CD9, CFI, CHMP1B, CHSY1, CLCF1, CNN1, COMP, CRABP2, CREM, CTNNAL1, DDX3Y, DOK5, DPM1, DUSP5, EGR3, EIF4A1, EIF4A3, EIF5AL1, ELL2, EMP1, ERF, ERRFI1, ETF1, EZR, FGF7, FST, FXYD3, GADD45A, GATAD2A, GLIS3, GPRC5A, HAS1, HAS2, HBEGF, HES4, HLA-DRA, HLA-DRB1, HOMER1, ID4, IGF1, IGFBP2, ISYNA1, KDM6B, KLF4, KLF5, KLF6, KPNA2, KRT18, KRT8, LDLR, LIF, LMNA, LRRFIP1, LXN, MAT2A, MATR3, MCL1, MEST, MLF1, MLLT11, MMP19, MT1E, MT2A, MYC, NAF1, NBEAL1, NFATC1, NFATC2, NOLC1, NOP16, NR4A2, NR4A3, PHLDA1, PIM1, PIM3, PLAUR, PLK3, PTPN1, RANBP2, RARRES1, RDH10, REL, RFX2, RGCC, RGS1, RGS2, RHOQ, RNF145, RPL36A, RPS4Y1, SAT1, SEMA6A, SERPINE1, SGK1, SIK1, SLC12A8, SLC16A1, SLC19A2, SLC20A1, SLK, SMOX, SPATA2L, SPP1, SRGN, SYAP1, TFPI2, TGFB3, THAP2, TIMP1, TLE1, TM4SF1, TNFRSF12A, TOB2, TRAF4, TRIB1, TUBB2A, TWIST1, U2AF1, UGCG, UGDH, ZNF703

Column: Table1.xlsx-Table_S9-Jenkins_PanCancer_IGF1_CAF
Genes (82): A2M, ABCC9, ABI3BP, ANK2, AOX1, ASS1, BOC, C16orf89, C1R, C3, C7, CCDC80, CD74, CFB, CFI, CHRDL2, COL14A1, CRIP1, CSGALNACT1, DHRS3, EFEMP1, EGR2, EGR3, ELN, FGF7, FKBP5, FRZB, HAS1, HLA-DPA1, HLA-DRA, HLA-DRB1, HSPB6, HSPB8, IGF1, IGFBP4, IGFBP7, ITIH5, KAZN, LEPR, LXN, MAPKAP1, MBP, MFSD1, MGP, MGST1, MOXD1, NEXN, NFATC1, NFIB, NFIX, OSR1, P4HA3, PDE1A, PLA2G2A, PRELP, PROS1, PTGIS, RAMP1, RARRES1, RERG, SAMD11, SERPINE2, SERPINF1, SFRP1, SFRP2, SFRP4, SLIT3, SNED1, SPARCL1, STEAP1, STEAP2, SULT1A1, SVEP1, TGM2, THBS3, THBS4, TIMP1, TMT1A, TNFSF13B, TSHZ2, VEGFB, XPNPEP2

Column: Table1.xlsx-Table_S9-Jenkins_PanCancer_IL11_CAF
Genes (241): ACSL1, ACSL4, ADM, AGPAT4, AHR, AIFM2, AKR1B1, ALAS1, ALDOA, ALG3, AMPD3, ANPEP, AP2S1, APBA2, ARMC9, ARRDC2, ASPHD1, ASS1, BACC1, BAMBI, BCKDHA, BMP1, BMP2, BNIP3, BPGM, C1QTNF1, CA12, CACNA2D3, CCND1, CD82, CDCP1, CEMIP, CFAP69, CHI3L1, CHN1, CHST11, CIMAP1B, CKS2, CLIP2, CMIP, COL12A1, COL13A1, COL27A1, COL4A1, COL4A2, COL5A3, COL7A1, COTL1, COXFA4L3, CRADD, CSF2, CSF3, CSGALNACT1, CTSB, CXCL5, CXCL6, DAXX, DCBLD1, DDIT4, DLL1, DPP4, DUSP10, DUSP14, DYRK3, EGFL6, EGFL7, EIF4EBP1, ELK1, EML1, ENO2, EPSTI1, ETS2, ETV4, EVA1A, FADS1, FADS3, FAM20A, FAM20C, FARP1, FTH1, G0S2, GAPDH, GGT5, GK, GLIPR1, GLIS3, GLRX, GNAI1, GNG10, GPM6B, GPR176, GPSM3, GRAMD1A, GREM1, HAS2, HES4, HIF1A, HILPDA, HLA-F, HM13, HPCAL1, HS2ST1, HS3ST3B1, IER3, IFI30, IFITM1, IGF2BP2, IL11, IL13RA2, IL24, IL4R, IL7R, INHBA, ISG20, ITGA5, KIFC3, KLHL5, LAMC3, LOXL2, LY6E, MAD2L2, MAP3K5, MASP1, MCTP2, MGLL, MIF, MMD, MME, MMP1, MMP14, MMP3, MRPS24, MSANTD3, MSX2, MT1F, MYO10, MYO1B, NAMPT, NEDD4, NQO1, NR1D1, NTN1, ORMDL2, P4HA2, PAG1, PDLIM4, PDPN, PFKFB3, PGK1, PHLDA1, PHLDA2, PITPNC1, PKIG, PKM, PLAU, PLD1, PMAIP1, PNP, POU2F2, PPIF, PPP5C, PRDM1, PRPS2, PRR16, PSMA6, PTGES, PTGFR, PTGIR, PTGS1, PTK7, PTPRE, RAB13, RAB31, RAI14, RALA, RGS3, RHOQ, RNASEK, RRAD, S100A2, S100A3, SCG5, SCN1B, SDK1, SERINC2, SEZ6L2, SIPA1L1, SIRPA, SLC16A3, SLC1A3, SLC26A6, SLC2A6, SLC31A1, SLC39A14, SLC39A8, SLC7A7, SMOX, SNX10, SOD2, SORBS2, SPATA13, SPECC1, SSH1, STC1, STC2, STEAP1, STEAP2, STRA6, SYNGR2, TAP1, TBX3, TDO2, TFAP2C, TGFBI, TMEM132A, TMEM158, TNC, TNFAIP3, TNFRSF11B, TNFRSF21, TNIP1, TPI1, TPST2, TRAF3IP2, TRPA1, TSC22D1, TSPAN11, TSPAN5, TSPAN9, TTYH3, TUBG1, TWIST1, TWIST2, UBALD2, UBD, UQCRC1, USB1, WDR54, WIPI1, WNT2, WNT5A

Column: Table1.xlsx-Table_S9-Jenkins_PanCancer_meCAF
Genes (118): ADM, AK4, ALDOA, ALDOC, ANGPTL4, ANKRD37, ARL4C, ARLN, BCAR1, BCAT1, BNIP3, BNIP3L, C5orf46, CA12, CCDC107, CCDC85B, CD68, CDC42EP3, CDCP1, CFAP36, CKLF, CLEC2B, CMIP, COL7A1, COXFA4L3, CPE, CTSB, DDIT4, DDX41, DHPS, EGLN3, EIF4EBP1, ENO1, ENO2, ERO1A, EVI2A, FAM162A, FBXO32, FXYD3, FXYD5, GAPDH, GBE1, GJB2, GPI, GREM1, HILPDA, HLA-DRA, HLA-DRB1, HPCAL1, IFFO1, IGFBP3, INSIG2, ITGA5, KRT19, LDHA, LOX, LOXL2, LRRFIP1, MIF, MME, MRPL23, MSANTD3, MT1E, MT1X, MT2A, MXI1, MZT1, NBEAL1, NDRG1, NMB, NOL3, P4HA1, P4HA2, PERP, PFKP, PGK1, PGM1, PLOD2, PLP2, PPP1R13L, PPP1R14B, RNF187, RPL31, RPL36, RPL36A, RPS27L, RPS4Y1, SCG5, SEC61G, SERPINE1, SLC16A1, SLC16A3, SLC2A1, SLC38A5, SMS, SPP1, STC1, STC2, SVIP, SYTL2, TAF1D, TBX3, TGFBI, TM4SF1, TMEM158, TMEM45A, TMEM91, TPI1, TPST2, TREM1, UNC5B, UPP1, VDAC1, VEGFA, VKORC1, WDR54, ZNF395, ZNF581

Column: Table1.xlsx-Table_S9-Jenkins_PanCancer_myCAF
Genes (316): ABRACL, ACTA2, ACTB, ACTG2, ACTN1, ADAM12, ADAMTS12, ADAMTS2, AEBP1, AFAP1, ALDH18A1, ALDH1B1, ANKH, ANTXR1, AP1S1, APBB2, ARF5, ARHGAP1, ARL4C, ASPN, ATOX1, ATXN1, B4GALT7, BAX, BCAT1, BGN, BMP1, BNC2, BST2, BTN3A2, C11orf24, C1QTNF1, C1QTNF6, C1orf122, CALD1, CALU, CAPG, CAPZB, CCDC167, CD82, CD99, CDC42EP3, CDH11, CDK2AP1, CERCAM, CFI, CHCHD10, CHN1, CHPF, CHST11, CIMAP1B, CKAP4, CKLF, CMTM3, CNN1, CNN2, COL10A1, COL11A1, COL12A1, COL16A1, COL1A1, COL1A2, COL3A1, COL5A1, COL5A2, COL5A3, COL6A1, COL6A3, COL7A1, COL8A1, COPZ2, CPXM1, CREB3L1, CSRP1, CTHRC1, CTSB, CTSK, CTSZ, DAP, DAPK3, DCBLD1, DIO2, DPYSL3, DSG2, EDNRA, EGFL6, ELOVL1, ENAH, ENTPD1, EPDR1, EPSTI1, ETV1, EVL, FADS2, FAM114A1, FAP, FARP1, FBLIM1, FBXO32, FKBP10, FKBP14, FKBP9, FLNA, FN1, FNDC1, FSCN1, FTSJ1, FUT8, FZD1, GALNT1, GBP1, GJA1, GJB2, GLMP, GLT8D2, GNG10, GNPTAB, GOLM1, GPC1, GPC6, GPM6B, GPX7, GPX8, GREM1, HAPLN3, HCFC1R1, HEPH, HES4, HLA-B, HOPX, HOXB2, HSPB1, HTRA1, HTRA3, ICMT, IDH2, IFI27, IFI6, IFITM1, IKBIP, IL32, IL7R, INHBA, ISG15, ISLR, ITGA1, ITGA11, ITGB5, KDELR3, KIAA1217, KIF26B, KIFAP3, KIFC3, LGALS1, LGALS9, LIMD2, LMO7, LOX, LOXL1, LOXL2, LRRC15, LRRC17, LY6E, MAGED1, MARCKS, MARVELD1, MDFI, MDK, MFAP2, MICAL2, MMD, MMP11, MMP14, MSRB3, MTG1, MX1, MXRA5, MXRA8, MYH9, MYL12A, MYL6, MYL9, MYLK, MYO1D, NBL1, NDUFA12, NEK6, NET1, NICOL1, NID2, NKD2, NME2, NME4, NOTCH3, NOX4, NREP, NRP2, NTM, NUAK1, NXN, OLFML2B, OSTC, P3H1, P3H4, P4HA3, P4HB, PALLD, PARVA, PCDH7, PDGFC, PDIA5, PDLIM2, PDLIM3, PDLIM5, PDLIM7, PLAU, PLEC, PLOD1, PLOD2, PLPP4, PLS3, PLXNB2, PMEPA1, PODNL1, POSTN, PPFIBP1, PPIB, PPIC, PRRC1, PRSS23, PSMB9, PTGER3, PTGFRN, PTK7, PTTG1IP, PXDN, PYCR1, RAB24, RAB31, RABAC1, RAI14, RARRES2, RCN3, RGS16, RGS3, RHOD, RIN2, RNF144A, ROR2, RRBP1, RSU1, RUNX1, RUNX2, SDC1, SEC23A, SEC24D, SERINC2, SERPINH1, SFRP4, SGIP1, SH3PXD2A, SHISA4, SLC16A3, SLC38A5, SLC39A13, SLC44A1, SMARCB1, SMCO4, SMYD3, SPARC, SPATS2L, SPECC1, SPOCK1, SPON2, SSR3, STAT1, STAT2, STK17B, SUGCT, SULF1, SULF2, SYTL2, TAGLN, TAP1, TAX1BP3, TCF12, TGFB1I1, TGFBI, THBS2, THY1, TMED9, TMEM158, TMEM45A, TMEM87B, TMSB10, TP53I13, TP53I3, TPM1, TPM2, TPM4, TPST2, TRAPPC1, TRAPPC5, TSPAN9, UBE2L6, UBTD1, UNC5B, VCAN, VGLL4, VOPP1, WDFY1, WDR1, WIPF1, XAF1, YIF1B, ZBED1

Column: Table1.xlsx-Table_S9-Jenkins_PanCancer_NPNT_Lung_Fib
Genes (109): A2M, AAMDC, ABCA6, ADH1B, ADIRF, ALDH1A1, ALDH2, ANGPT1, AOC3, APOC1, ARHGDIB, BMP5, C7, CAMK2N1, CBX6, CCDC102B, CD302, CD74, CES1, CFI, COMMD3, CSRP1, DAAM1, DKK3, DLX5, DPYSL2, DST, EDNRA, ELN, ENG, ETV1, FBLN5, FEZ1, FGFR4, FHL1, FMO2, FRZB, FXYD1, FXYD6, G0S2, GPC3, GPM6B, GPX3, HLA-DPA1, HLA-DPB1, HLA-DRA, HLA-DRB1, HSD11B1, HSD17B11, IGFBP7, INMT, ITGA8, KANK2, KCNS3, LBH, LIMCH1, LMCD1, LSAMP, LTBP2, MACF1, MAMDC2, MAOB, MFAP4, MGP, MOXD1, MRPL23, MYH10, MYLK, NAP1L1, NBL1, NDRG2, NFIB, NKD2, NPNT, NR2F1, NR2F2, NRP1, PDLIM2, PLEKHH2, PMP22, PPP1R14A, PRELP, PTGDS, PTGIR, RAMP1, RERG, RGCC, RUNX1T1, SCN7A, SGCA, SKAP2, SLC38A5, SLC40A1, SLIT2, SPARCL1, SPINT2, SPRY1, SRGN, TBX2, TCF21, TGM2, TMEM119, TMSB4X, TMT1A, TNFSF13B, TSPAN8, UACA, USP53, VAMP2

Column: Table1.xlsx-Table_S9-Jenkins_PanCancer_PI16_Fib
Genes (401): ABCA6, ABCA8, ABCA9, ABI3BP, ABLIM1, ACAT1, ACKR3, ACKR4, ACVRL1, ACYP1, ADAM15, ADAM33, ADAM9, ADAMTS1, ADAMTS5, ADAMTSL1, ADAMTSL3, ADAMTSL4, ADD3, ADGRD1, ADH1B, ADI1, ADIRF, AGTR1, AHNAK, AHNAK2, AIF1L, AK1, AKR1C3, ALDH1A1, ALDH2, ALDH3A2, AMOTL2, ANG, ANGPTL1, ANK2, ANKRD35, ANXA1, ANXA4, AOX1, APBB1IP, APP, ARAP1, ARHGAP10, ARHGAP12, ARHGAP29, ARL4D, BCL3, BDKRB1, BDKRB2, BIN1, BLVRB, BST1, BTG2, C16orf89, C17orf58, C1QB, C1QTNF2, C1QTNF3, C3, CAB39L, CADM3, CALCRL, CALHM2, CAT, CBLB, CBR3, CCDC69, CCDC80, CCNDBP1, CD248, CD34, CD55, CDC42EP2, CDC42EP4, CDKN1A, CDKN2C, CEBPD, CELF2, CES1, CFB, CFD, CFH, CFL2, CHPT1, CHRDL1, CILP, CKB, CLDN11, CLEC3B, CLU, CMBL, CNPPD1, CNTN4, COL14A1, CPE, CPQ, CPVL, CREB5, CRIP1, CRYBG3, CRYL1, CRYZ, CSF1, CSRNP1, CST3, CTSF, CTSH, CUTC, CXCL12, CYBRD1, CYP27A1, CYP4B1, DBN1, DBNDD2, DCN, DDAH2, DDX3Y, DHRS3, DIAPH1, DIXDC1, DOCK4, DPP4, DPT, DST, DUSP22, EBF1, ECI2, ECM1, EFEMP1, EFHD1, EHBP1, EIF4EBP3, ELN, EMILIN2, EML1, EMP3, EPB41L3, EPHX1, EZR, F10, FABP3, FAIM2, FBLN1, FBLN2, FBLN5, FBN1, FCGRT, FEZ1, FGF14, FGL2, FHL1, FILIP1, FKBP5, FLOT2, FN3K, FOXP2, FSTL1, FUCA1, FUCA2, FXYD1, FZD4, GABARAPL1, GALNT15, GALNT16, GAS7, GFPT2, GFRA1, GLIPR2, GLUL, GNPTG, GPNMB, GPRC5A, GPX3, GREM2, GRK5, GRN, GSN, GSTA4, GSTM1, GSTM2, GSTM3, GSTM5, GUSB, GYPC, HAS1, HEXB, HIBADH, HLA-DPA1, HSD3B7, HSPB2, HSPB6, HSPB8, IGFBP6, IGSF10, IGSF8, IL18, IL33, ITGBL1, ITIH5, ITM2A, JUNB, KLF2, KLF3, KLF4, KREMEN1, LAMA2, LARP6, LEPR, LGALS3, LIMS2, LITAF, LMBRD1, LRRN4CL, LSP1, LTBP4, MAN2B2, MAOA, MAP3K8, MAPK3, MATN2, MBP, MFAP4, MFAP5, MGP, MGST1, MID1IP1, MT1E, MT1M, MT1X, MYADM, MYC, NAAA, NCSTN, NDNF, NEDD9, NENF, NFIA, NFIX, NFKBIZ, NPDC1, NPR1, NQO1, NR4A1, NT5E, NTN4, OGN, OLFML1, OLFML2A, OLFML3, OMD, ORAI3, OS9, OSR1, OSR2, P4HTM, PAF1, PALM, PAM, PAMR1, PBX3, PBXIP1, PCDH9, PCDHGC3, PCOLCE2, PCSK5, PCYOX1, PDZRN4, PHGDH, PHLDB2, PHYHD1, PI16, PID1, PIGT, PIK3R1, PIM1, PLA2G2A, PLAC9, PLBD1, PLBD2, PLD3, PLP2, PLPP3, PLSCR4, PLTP, PMP22, PNRC1, PODN, PPL, PRCP, PRELP, PROCR, PROS1, PSAP, PSIP1, PTGES, PTGIS, PTHLH, PTPRS, PXN, QSOX1, RAB32, RAMP2, RARG, RASL12, RASSF4, RDH10, RECK, REXO2, RGMA, RHOB, RNASE4, RNF13, RNH1, ROBO3, RSPO3, RTN3, S100A10, S100A4, SCARA5, SCPEP1, SELENBP1, SEMA3C, SEMA3E, SERPINA3, SERPING1, SESTD1, SFRP1, SFRP2, SH3BP5, SH3D19, SLC10A3, SLC16A4, SLC16A7, SLC25A4, SLC27A3, SLC29A1, SLC37A3, SLIT3, SLPI, SMAD3, SMIM14, SNX21, SOCS1, SOD3, SPRYD3, SPTAN1, SPTBN1, SRPX, SSC5D, ST6GALNAC6, STIM1, STXBP1, STXBP6, SULT1A1, SUMF1, SUN2, SVBP, SVEP1, TAPBPL, TBC1D12, TCEA3, TCF21, TCN2, TCTN1, TFPI, TGFBR3, THBS3, TIMP3, TMBIM1, TMEM106C, TMEM109, TMEM237, TMEM255A, TMEM35B, TMEM91, TMT1A, TNFAIP2, TNXB, TPPP3, TPST1, TRIOBP, TRIP10, TXNIP, UAP1, UCHL1, UGDH, UTRN, VASN, VAT1, VIT, VSIR, WNT10B, WNT2B, XPNPEP2, ZBTB16, ZDHHC7, ZFP36, ZFP36L2, ZNF385A, ZNF423

Column: Table1.xlsx-Table_S9-Jenkins_PanCancer_proto_CAF
Genes (145): A2M, ACP5, AGT, ALDH16A1, ALDH1A3, APCDD1, ASS1, BMP4, BST2, C2, CACNA2D1, CADM1, CARD16, CASP1, CCL11, CCL2, CD302, CFB, CH25H, CLSTN3, CMIP, COL18A1, CPED1, CTSC, CTSS, CXCL14, CXCL16, CYGB, CYP7B1, DIO2, DKK3, DLL1, ECE1, EDIL3, EMID1, ENTPD1, F2R, F2RL2, F3, FADS1, FADS2, FARP1, FAT4, FBLIM1, FHL2, FLT3LG, FMO1, FMO3, FMOD, FOXF1, FOXF2, GBP4, GFRA1, GGH, GGT5, GNAI1, GRK5, ID1, IGFBP2, IGFBP3, IGFBP4, IGFBP5, IL15RA, IL34, IRS1, ISOC1, ISYNA1, ITGA8, ITIH5, JUP, KITLG, LAMC3, LDB2, LDLR, LDLRAD4, LGALS9, LSAMP, LTBP2, LURAP1L, MAN2B1, MASP1, MEST, MGLL, MICALL2, MMD, MOXD1, MYO10, NCOA7, NHERF2, NKD2, NR2F1, PAG1, PAPPA, PCDH18, PDGFRA, PDLIM1, PEMT, PGF, PHACTR2, PHLDA1, PITX1, PLAT, PLEKHA5, PLEKHH2, PLPP1, PLXDC1, PMEPA1, PPP1R14A, PRKAR2B, PRKG1, PRR16, PRSS12, PSD3, PSMB10, PTGDS, PTGER4, PTGS1, RASD1, RBP1, RERG, RGS5, ROBO1, ROBO2, RPS6KA2, SAMD11, SGCB, SGIP1, SIRAL2, SMPDL3A, STAMBPL1, TANC1, TGM2, TMEM176A, TMEM176B, TNFAIP3, TNFRSF14, TNFRSF21, TRPA1, TSPAN11, TWIST2, UBD, VCAM1, WFDC1, WLS, WNT5A

Column: Table1.xlsx-Table_S9-Jenkins_PanCancer_Stress_response_Fib
Genes (248): ABHD5, ABL2, ADAMTS1, ADIRF, AHSA1, ALDH1A1, AMD1, ANGPTL1, ANK2, ANP32E, ARC, ARID4B, ARID5B, ARIH1, ARL13B, ARL4A, ARL4D, ARL5B, ARL6IP1, ARMCX1, ASXL1, ATF3, BAG3, BAZ1A, BCL3, BRD2, BTG1, BTG2, C6orf62, CACYBP, CCL2, CCNG2, CCNL1, CDC42EP4, CDKN1A, CDKN2AIP, CEBPB, CEBPD, CHD1, CHMP1B, CHORDC1, CITED2, CKB, CKS2, CLIC2, CLK1, COQ10B, CREBRF, CRY1, CRYAB, CSRNP1, CTNNAL1, CTR9, CXCL12, CYLD, DDIT3, DDX3X, DDX5, DNAJA1, DNAJA4, DNAJB1, DNAJB4, DNAJB6, DPT, DUSP5, EGR1, EGR3, EIF4A2, EIF4A3, EIF4E, EIF5, ELL2, ELOC, ERF, ERRFI1, FEM1C, FOSB, FUS, GABARAPL1, GADD45A, GADD45B, GADD45G, GEM, GLA, GPBP1, GPC3, GPRC5A, GTF2B, HBEGF, HBP1, HES1, HEXIM1, HMOX1, HNRNPH3, HSP90AA1, HSP90AB1, HSPA1A, HSPA1B, HSPA2, HSPA6, HSPA8, HSPD1, HSPE1, HSPH1, ID2, ID3, IDI1, IER2, IER3, IER5, IFRD1, ING1, INSIG1, INTS6, IRF1, IRS2, IVNS1ABP, JMJD1C, JMJD6, JUN, JUNB, JUND, KDM6B, KIF1B, KLF10, KLF4, KLF9, KLHL21, KPNA2, KPNA4, LEPR, MAFB, MAFF, MAFG, MAP1LC3B, MAP2K3, MAPRE1, MAT2A, MED13, MIDN, MLF1, MRPL18, MSX1, MT1A, MT1M, MTUS1, MYC, MYLIP, NABP1, NAF1, NAMPT, NEU1, NFAT5, NFIA, NFIL3, NFKBIA, NOVA1, NR2F1, NR4A1, NR4A2, NR4A3, NUDT4, NUFIP2, NUP153, NXF1, OGN, OSER1, PCF11, PDK4, PER1, PIM1, PLIN2, PLK2, PNRC1, PPP1R10, PPP1R15A, PPP1R15B, PTGS2, PXDC1, RASD1, RBBP6, REL, RGS2, RLF, RND3, RRAD, RRAGC, RSRC2, RSRP1, RYBP, SAP18, SASH1, SAV1, SCML1, SEMA4A, SERTAD1, SERTAD3, SFPQ, SGK1, SIRT1, SLC19A2, SLC20A1, SLC25A33, SLC2A3, SLC38A2, SOCS1, SOCS3, SPAG9, SPSB1, SPTY2D1, SRSF3, STIP1, TAF1D, TCEAL7, TCP1, TIPARP, TLE4, TNFAIP2, TOB1, TOB2, TP53BP2, TRA2B, TRIB1, TRIP10, TSC22D2, TSPYL2, TXLNG, UBAP1, UBB, UBC, UBE2S, UBL3, USP12, USP53, WSB1, YME1L1, ZBTB16, ZBTB21, ZC3H12A, ZC3HAV1, ZFAND2A, ZFAND5, ZFP36, ZFP36L2, ZMYM5, ZNF106, ZNF331, ZNF703

Column: Table1.xlsx-Table_S9-Joseph_Prostate_interstitial
Genes (146): A2M, ADM, AHCYL1, AKR1C1, AKR1C2, ANG, ANXA2, ARL6IP1, ATP1A1, ATP1B1, BTG3, C1R, C1S, C7, CCDC80, CCK, CD24, CD55, CD9, CEBPB, CFD, CHD2, CLDN11, CLMP, CLU, CNN3, COL14A1, CREB5, CRELD2, CSRP2, CST3, CSTB, CTH, CTNNAL1, DCN, DNAJB11, DNAJB9, DPT, DUSP1, EFEMP1, EIF1AX, EIF1B, EMP2, ERN1, ETNK1, FBLN1, FGF2, FNIP2, FTL, FUNDC2, FXYD6, GFPT2, GPRC5A, GPX3, GSN, HERPUD1, HMGA1, HMOX1, HSP90B1, HSPA5, IGF1, IL33, IL6, INSIG1, ITM2A, ITM2B, KCNK1, KDM6B, KLF4, LGALS3BP, LIF, LTBP4, LUM, MANF, MARCKS, MARCKSL1, MATN2, MESD, MFAP4, MGP, MGST1, MMP2, NPC2, NR4A3, NRP2, OGN, PAGE4, PCOLCE2, PGM2L1, PLAUR, PLK2, PNPLA8, PRDX1, PSAP, PTGES, PTGS2, PTN, QSOX1, RAB1A, RARRES1, RARRES2, REEP5, RHOQ, RNASE4, RORA, RPRM, RSPO3, RTN4, RYBP, S100A10, S100A16, S100A2, S100A6, SAT1, SDCBP, SDF2L1, SELENOK, SELENOS, SERPINA3, SERPINF1, SERPING1, SLC16A7, SOD2, SPAG9, SPATS2L, SPOCK3, SQSTM1, SRRM2, SRSF5, SSR4, TACSTD2, TGFBR3, THAP2, THBS1, TMED5, TNFAIP6, TSLP, TUBB2A, TXN, TXNRD1, UAP1, UFM1, UGDH, WSB1, YME1L1, YWHAQ

Column: Table1.xlsx-Table_S9-Joseph_Prostate_pericytes
Genes (175): ABCC9, ACTG1, ADAMTS1, ADAMTS4, ADAMTS9, ADIRF, ADISSP, ANGPT2, ASAP1, ATF4, ATP5MC2, B2M, BGN, CALD1, CAMK2N1, CD151, CD59, COL18A1, COL1A2, COL3A1, COL4A1, COL4A2, COX4I2, COXFA4L2, CPM, CRIP1, CTSC, CXCL3, CYB5R3, DLC1, EDNRB, EEF1G, EEF2, EFHD1, EIF4A1, EPAS1, EPS8, ESAM, ETS1, FOXC2, FRZB, FSTL3, GAPDH, GJA4, GPX3, H3-3B, HES1, HES4, HIGD1B, HIPK2, HLA-B, HNRNPDL, HSPA1A, HSPB1, ID4, IFITM2, IFITM3, IGFBP7, IL1R1, IL33R, ISG15, ISYNA1, JAG1, JUN, KCNE4, KCNJ8, KLF6, LAMA4, LDHA, LGI4, LPL, MAP1B, MARCKS, MFGE8, MT1A, MT1M, MTHFD2, MYC, MYH9, MYL9, NGF, NID1, NMD3, NME2, NOTCH3, NPTX2, NR2F2, NRP1, PABPC1, PAG1, PALM2AKAP2, PDE3A, PDE8A, PDGFRB, PDK4, PDLIM1, PHLDA1, PI15, PMEPA1, PPDPF, PPP1R14A, PPP1R15A, PROCR, PTMA, PTPN1, RACK1, RASSF1, RBM3, RGS16, RGS5, RNF152, RPL10, RPL10A, RPL12, RPL13, RPL14, RPL17, RPL18, RPL18A, RPL19, RPL27, RPL29, RPL3, RPL31, RPL32, RPL35, RPL36A, RPL37A, RPL39, RPL41, RPL6, RPL7A, RPL8, RPLP0, RPS14, RPS15, RPS16, RPS17, RPS18, RPS19, RPS2, RPS26, RPS28, RPS4X, RPS5, RPS6, RPS7, RPS8, RPS9, RPSA, SEPTIN7, SERF2, SGIP1, SLC25A5, SLC25A6, SNAI2, SPARC, SPARCL1, SPRY2, SRGN, STEAP4, STOM, TCIM, THBD, THY1, TIMP3, TINAGL1, TMSB4X, TPPP3, TUBA1B, TUBB, YBX1, YPEL2, ZBTB38, ZEB2

Column: Table1.xlsx-Table_S9-Joseph_Prostate_periepithelial
Genes (264): ABL2, ACSL4, ADM, AEBP1, AKAP12, AKR1C1, AMPD3, ANKRD28, ANXA1, ANXA5, APOD, APOE, ARF4, ARL6IP1, ARPC2, ARPC5, ARSG, ATP2B1, ATP6V0C, ATP6V0E1, ATP6V1F, ATP6V1G1, BASP1, BDKRB2, BIRC3, BNIP3, BTG3, BZW1, C1R, C1S, CALU, CAV1, CCN1, CD63, CD82, CDH11, CEBPB, CFD, CFH, CHIC2, CHMP4B, CKS1B, CLEC11A, CLMP, CLN8, CNN3, COL6A2, COL6A3, CRABP2, CSF3, CSGALNACT2, CTSK, CTSL, CXCL1, CXCL8, CYBA, CYGB, CYP1B1, DAB2, DCN, DHRS7, DHRSX, DKK1, DKK3, DNAJB9, DNAJC3, DUSP5, ECM1, EFEMP1, EGFR, EMP3, ENO1, FABP5, FBLN1, FBLN2, FCGRT, FGF2, FGF7, FGFR1, FNDC3A, FOSL1, FOXF1, FST, FSTL1, FTH1, G0S2, GABARAPL2, GEM, GJA1, GLIPR1, GLIS3, GLRX, GNG11, GPM6B, GPNMB, GPX4, GSTM3, GSTO1, GYPC, HEXB, HGF, HLA-A, HLA-C, HMGA1, HSD11B1, ICAM1, IER3, IGFBP2, IGFBP5, IGFBP7, IL32, IL33, IL6, INHBA, INSIG1, ISCU, ISG20, ITM2B, JAK1, KCNK1, KDELR2, LAMP2, LAPTM4A, LARP6, LGALS3, LGALS3BP, LHFPL2, LMAN1, LMO4, LPAR1, LRP1, LTBP4, LUM, MAP2K1, MGLL, MGP, MGST1, MMP14, MMP2, MPC2, MPZL1, MTDH, MYDGF, NAP1L1, NBL1, NFKBIZ, NINJ1, NNMT, NPC2, OAF, OSBPL8, PAM, PAMR1, PAPPA, PDCD5, PDGFRA, PDIA3, PDIA6, PDLIM4, PDPN, PERP, PFDN2, PGRMC1, PID1, PKIG, PKM, PLA2G4A, PLAT, PLAUR, PLIN2, PLTP, PPIB, PRDM1, PRDX1, PRMT1, PRNP, PRRX1, PSAP, PSME2, PTGDS, PTGS2, PTN, RAB18, RAB34, RAB7A, RAMP1, RAP1B, RBM8A, RCN1, RCN3, REEP5, RELB, RGS10, RHOBTB3, RNASEK, RND3, RNF181, RNF24, RTN4, RUNX1, S100A11, S100A13, S100A6, SAT1, SCARB2, SDC2, SDCBP, SEC61B, SEC61G, SEC62, SELENOS, SERP1, SERPINE1, SERPINE2, SERPINF1, SFRP1, SFRP2, SFRP4, SKP1, SLC25A37, SLC39A14, SLC4A7, SMS, SNCA, SNU13, SNX9, SOD2, SOD3, SPCS2, SPG21, SPON2, SRM, SRPX, SRSF9, SSPN, SSR3, SURF4, SYPL1, TAGLN2, TFPI, TFPI2, TGIF1, THBS2, TIMP1, TMED10, TNFAIP2, TNFAIP6, TNFRSF12A, TNIP1, TPBG, TPI1, TRAM1, TSHZ2, TWIST2, TXN, TXNRD1, UBB, UBE2I, UFM1, UGCG, VCAN, VEGFA, WIPI1, YWHAB

Column: Table1.xlsx-Table_S9-Joseph_Prostate_pSMC
Genes (199): ACTA2, ACTB, ACTG1, ACTG2, ADAMTS4, ADIRF, ALKAL2, ANXA6, ATF3, ATF4, ATP5MC2, ATP5ME, ATP5MG, ATP5MK, ATP5PO, BTF3, BTG2, C12orf75, CALD1, CALM1, CALM2, CALM3, CAVIN1, CCL2, CD151, CD99, CDKN1A, CFL2, CHMP1B, CIRBP, CKB, CLK1, CNN1, COMMD6, COX4I1, COX5B, COX6B1, COX6C, COX7A1, COX7C, COXFA4, CRIP1, CRISPLD2, CSRP1, DES, DSTN, DUSP1, ECRG4, EEF1B2, EIF3E, EIF3K, ELOC, ESD, FHL1, FLNA, FOXC2, FXYD1, GADD45B, GADD45G, GAPDH, GJA4, GLUL, HCFC1R1, HES1, HES4, HSPB1, HSPB6, ID2, ID3, ID4, IFITM2, IFITM3, ISG15, ITGB1, JUNB, KCNE4, KRT18, LDHA, LGALS1, LMCD1, LMOD1, LPP, MAP1B, MAT2A, MGST3, MSRB3, MT-ATP6, MT-CO1, MT-CO2, MT-CO3, MT-CYB, MT-ND1, MT-ND2, MT-ND3, MT-ND4, MT-ND4L, MT1A, MT1E, MT1M, MT1X, MTHFD2, MUSTN1, MYC, MYH11, MYL6, MYL9, MYLK, MZT2B, NAMPT, NDUFB8, NFIA, NME4, OSMR, PALLD, PCP4, PDGFRB, PDLIM3, PDLIM7, PFDN5, PLSCR1, PNRC1, PPDPF, PPP1CB, PPP1R14A, PROCR, PTMA, PTMS, RBM3, RGS16, RPL10, RPL10A, RPL11, RPL12, RPL13, RPL14, RPL18A, RPL19, RPL21, RPL22, RPL26, RPL27A, RPL29, RPL3, RPL30, RPL31, RPL32, RPL34, RPL35, RPL37A, RPL38, RPL41, RPL5, RPL6, RPL7, RPL7A, RPL9, RPLP1, RPLP2, RPS12, RPS14, RPS15, RPS18, RPS24, RPS27, RPS3A, RPS4X, RPS4Y1, RPS6, RPS8, RPS9, S100A4, SELENOW, SH3BGRL, SMDT1, SMTN, STEAP4, SVIL, SYNPO2, TAGLN, TCEAL3, TCEAL4, TCIM, TGFB1I1, TGM2, THBD, TIMP3, TINAGL1, TM4SF1, TMEM176B, TMSB4X, TOMM7, TPM1, TPM2, UQCR11, UQCRB, VIM, VPS29, ZFP36L2, ZNF331

Column: Table1.xlsx-Table_S9-Joseph_Prostate_vSMC
Genes (220): ACTA2, ADAMTS1, ADAMTS4, ADAMTS9, ADCY3, ADIRF, ADRA2A, AKAP13, ALDH3A2, AOPEP, APEX1, APOLD1, ARHGEF7, ARID5B, ARPC1A, ATP1B3, ATP5MC2, AXL, BAG3, BCAM, BCAS2, BNIP3L, C11orf96, C1QTNF1, CALD1, CAVIN3, CCDC107, CCDC3, CCNH, CD46, CDH6, CDKN1A, CDKN2C, CHORDC1, CHSY1, CLMN, CMSS1, CNST, COL4A1, COX14, COX7A2, COXFA4, COXFA4L2, CPE, CPM, CREM, CRIP1, CRIP2, CRISPLD2, CRYAB, CTH, CTNNB1, CYCS, DBNDD2, DNAJB1, DNAJB4, DSTN, DYNLT3, EEF1B2, EEF2, EIF4B, EPAS1, EPC1, ESYT2, ETS2, FAM107B, FCER1G, FHL5, FILIP1, FOSL2, FOXC1, FOXC2, FRMD4A, FRZB, GABARAPL1, GADD45B, GAPDH, GJA4, GLRX5, GPR4, GUK1, GYG1, H1-10, H1-2, H2AJ, H3-3B, HES4, HEYL, HIPK2, HMGB2, HMGN2, HNRNPA1, HNRNPM, HRH2, HSPE1, IRF2BP2, ISYNA1, ITPKB, JAG1, JUND, KCNE4, KCTD20, KIAA0040, KLF9, LBH, LDHA, LPP, LRRFIP1, MAP3K20, MCAM, MEF2C, MFGE8, MKNK2, MLLT11, MT-ATP6, MT-CO1, MT-CO3, MT-ND1, MT1A, MT1E, MT1M, MT1X, MTHFD2, MUSTN1, MYH11, MYL6, MYL9, MYLK, MYOCD, NDUFA5, NDUFS2, NFIL3, NGF, NOTCH3, NR4A1, NTRK2, OAZ2, ODC1, PABPC1, PAPOLA, PCBP1, PCP4, PDE1A, PDE3A, PDGFA, PDK4, PDLIM5, PDZRN3, PGAP1, PHLDA2, PHLDB2, PIP5K1B, PITPNC1, PLN, PLS3, PNP, PNRC1, POMP, PPDPF, PPP1CB, PPP1R12A, PPP1R3C, PRKAR1A, PRKG1, PRMT9, PSMD12, PTMA, PTP4A3, RAB21, RASSF1, RBM7, RERGL, RGS5, RHOB, RNF152, ROCK1, RPL36A, RPL36AL, RPL41, RPS26, RPS27, RPS28, RPS6, SBDS, SCAND1, SEPHS2, SLC25A4, SLC25A6, SLC38A1, SLC7A2, SLMAP, SMIM12, SNCG, SORBS2, SRL, STARD13, STARD7, STK38L, SYNE2, SYNM, SYNPO2, TAGLN, TINAGL1, TLE1, TMOD1, TOB1, TPM2, TPM4, TSC22D1, TSC22D3, UQCRB, UTRN, WSB1, YBX3, ZBTB38, ZEB2, ZFHX3, ZNF141, ZNF331, ZNF503

Column: Table1.xlsx-Table_S9-Kieffer_BRCA_CAF1
Genes (96): ABCA9, ABI3BP, ADAMTSL1, ADH1B, ADH1C, AOX1, BEND6, BMPER, CAPN6, CCDC80, CCL11, CCN5, CD177, CEMIP, CHRDL1, CILP, CLCN4, CNTN3, COL10A1, COL11A1, COL3A1, COL6A3, COL6A6, COMP, CPXM2, CPZ, CST1, CST2, CXCL12, DCHS1, DCN, DIO2, DNM3, DPP4, DPT, EPYC, F13A1, FAT4, FBLN5, FBN1, FGF7, FGL2, FHAD1, FLNC, FLRT2, FNDC1, GABRB2, GALNT12, GALNT15, GAS1, GDF10, GREM1, GRIA3, GXYLT2, HS3ST3A1, HTRA3, IGFL2, ISLR, JCAD, KCNK2, KERA, LAMA2, LIPG, LRRC15, LSP1, MFAP4, NEGR1, NOX4, OGN, OMD, P4HA3, PDGFRA, PDGFRL, PI16, PLA2G2A, PODN, PRDM6, PRICKLE1, PTGFR, PTGS2, PTX3, RSPO3, SCARA5, SEMA3D, SFRP2, SFRP4, SLC1A7, SORCS2, SPON1, STMN2, SYNDIG1, TMEM176B, TNNT3, UST, WNT2, ZFHX4

Column: Table1.xlsx-Table_S9-Kieffer_BRCA_detox_iCAF
Genes (26): ADH1B, C16orf89, C7, CCL2, CCN5, CHRDL1, CXCL12, CXCL3, CYGB, DCN, FBLN5, FGF7, FXYD1, GDF10, HSPB6, IL6, OGN, PAMR1, PI16, PLA2G2A, PLAC9, PTX3, RSPO3, SLIT3, TNXB, ZBTB16

Column: Table1.xlsx-Table_S9-Kieffer_BRCA_ECM_myCAF
Genes (39): ADAM12, ASPN, CCDC80, CILP, CILP2, CNN1, COL10A1, COL11A1, COL14A1, COL3A1, COL6A3, COL8A1, COMP, CPXM1, CREB3L1, ELN, FBN1, FIBIN, FNDC1, GRP, GXYLT2, ISLR, ITGBL1, LOXL1, LRRC15, LRRC17, MATN3, MMP23B, NBL1, OLFML2B, P3H1, P3H4, P4HA3, PLPP4, SEPTIN11, SFRP2, SPON1, SULF1, THY1

Column: Table1.xlsx-Table_S9-Kieffer_BRCA_IFNg_iCAF
Genes (22): ABI3BP, C7, CCL19, CCL2, CCL8, COLEC12, CXCL10, CXCL11, CXCL13, CXCL3, CXCL9, CYP1B1, CYP7B1, EGFLAM, EMILIN1, F10, GGT5, IL34, PLXDC1, RBP5, TNFRSF4, VCAM1

Column: Table1.xlsx-Table_S9-Kieffer_BRCA_IL_iCAF
Genes (32): C7, CAPN6, CCL2, CCL8, CEBPA, COLEC12, CXCL12, CYGB, DLK1, F10, FBLN5, FMO2, FXYD1, GADD45G, GMFG, IL6, ITM2A, KDM6B, LAMC3, LSP1, NR2F1, PDGFD, PID1, PLPP3, PTGS2, SCARA5, SNAI1, TAC1, TNFRSF10D, VCAM1, VEGFD, ZBTB16

Column: Table1.xlsx-Table_S9-Kieffer_BRCA_normal
Genes (130): ACACB, ACSM5, ADAMTS5, ADRB1, AGTR1, AKR1C4, ANKRD31, AQP7, ARHGAP6, ASPA, ATOH8, ATP1A2, ATP8B4, BMP5, C1QTNF7, CA3, CAB39L, CADM3, CAVIN2, CCDC69, CD14, CD34, CD36, CDH6, CDHR3, CDHR4, CHRDL1, CIDEC, CLEC3B, COL21A1, COX4I2, CTSG, CYP21A2, CYP3A5, CYP4B1, CYP4F12, CYP4X1, DACT2, DGAT2, DGKB, DNASE1L3, DPY19L2, EBF2, EBF3, ECM2, ESAM, F10, FAM162B, FAM180B, FAM241A, FBLN5, FHL5, FNDC5, FRMPD1, FZD4, G0S2, GDF10, GHR, GPD1, HBA1, HBA2, HBB, HBD, HIGD1B, HRCT1, IL33, KANK3, KCNA2, KCNAB1, KLF2, KRT222, LIFR, LMO3, LRAT, LRP1B, MLXIPL, NEGR1, NOVA1, NPR1, NPY1R, NTN1, NTN4, PCOLCE2, PGM5, PID1, PLIN1, PLIN4, PPARG, PPP1R1A, PRG2, PXDNL, REEP1, RET, S1PR1, SCARA5, SCARF1, SCN4A, SCN4B, SEC14L5, SEMA6C, SERINC4, SGCA, SH2D1A, SLC16A12, SLC19A3, SLC1A2, SLC2A4, SLC7A4, SLC8A1, SMOC1, SPAG17, SPRR2F, STEAP4, TCF7L1, TEF, TNMD, TNNT3, TNXB, TPSAB1, TPSB2, TRHDE, VIPR1, VIT, VSIG10L, VWF, WDR17, WNT11, ZDHHC11, ZNF304, ZNF839

Column: Table1.xlsx-Table_S9-Kieffer_BRCA_TGFb_myCAF
Genes (28): CILP, COL10A1, COL3A1, COL6A3, COMP, CST1, CST2, EDNRA, ELN, GGT5, HES4, HTRA3, ID4, INAFM1, LAMP5, LOXL1, LRRC17, NKD2, OLFM2, OLFML2B, SEPTIN11, TGFB1, TGFB3, THBS4, THY1, TMEM204, TNFAIP6, TNN

Column: Table1.xlsx-Table_S9-Kieffer_BRCA_wound_myCAF
Genes (34): ASPN, CCDC80, CCN5, CILP, CILP2, COL11A1, COL14A1, COL3A1, COL8A1, COMP, CPXM2, DCN, DPT, ELN, FBLN2, FIBIN, GAS1, GRP, ID4, IGF1, IGF2, ITGBL1, KERA, MMP23B, NEXN, OGN, OMD, PDGFRL, PTGER3, RARRES2, SFRP2, SFRP4, SMOC2, TMEM119

Column: Table1.xlsx-Table_S9-Kim_LUAD_COL13A1_matrix_fibroblasts
Genes (5): COL13A1, CXCL14, ITGA2B, NPNT, TCF21

Column: Table1.xlsx-Table_S9-Kim_LUAD_COL14A1_matrix_fibroblasts
Genes (5): COL14A1, CYGB, GSN, PI16, PRRX1

Column: Table1.xlsx-Table_S9-Kim_LUAD_myofibroblasts
Genes (5): ACTA2, ACTG2, MYH11, MYLK, TAGLN

Column: Table1.xlsx-Table_S9-Kim_Metastasis_signature
Genes (49): ADAM12, AEBP1, ASPN, BGN, CDH11, COL10A1, COL11A1, COL1A1, COL1A2, COL3A1, COL5A1, COL5A2, COL6A3, COPZ2, CRISPLD2, CTSK, DCN, ENTPD4, EPYC, FAP, FBN1, FN1, GREM1, INHBA, ITGBL1, LOX, LRRC15, LUM, MFAP5, MMP11, MMP2, MXRA5, NOX4, NUAK1, OLFML2B, PLAU, POSTN, RAB31, SERPINF1, SFRP4, SPARC, SPOCK1, SUGCT, SULF1, THBS2, TIMP3, TMEM158, TNFAIP6, VCAN

Column: Table1.xlsx-Table_S9-Lambrechts_NSCLC_C1
Genes (7): ASPN, COL10A1, HTRA3, POSTN, SFRP4, SULF1, VCAN

Column: Table1.xlsx-Table_S9-Lambrechts_NSCLC_C2
Genes (15): ACTG2, COL18A1, COL4A1, COL4A2, COXFA4L2, EGFL6, GJA4, HIGD1B, LHFPL6, NOTCH3, PDGFRB, PPP1R14A, PTN, PTP4A3, RGS5
